Paper: PMC7008937
Gene lists read by software from the paper's tables and supplementary files (Rummagene). Names were converted to human gene symbols, whatever the organism studied; row order is not kept.

Column: v1.xml-Table_2-Unnamed_4
Genes (12): BRSK1, CBFA2T3, CRMP1, MCM8, MEI4, TMEM150B, TNPO3, TTBK1, UIMC1, VIT, ZNF346, ZNF385D

Column: v1.xml-Table_3-Unnamed_5
Genes (10): BRSK1, COL12A1, HSPA13, MCM8, MICB, NAV2, TMEM150B, TNPO3, UIMC1, ZNF346
